Paper: PMC9492856
Source: Rummagene, which extracts columns of genes from supplementary tables. Genes are given as human symbols even where the study used another organism, and not in the table's order.

Column: ijph-67-1604970.nxml--Hypothesis
Caption: many similarities between the results of the SEM model for Germany and the UK, **Table 4**  Partial Least Squares Multi-Group Analyses [77] – Significance level: **p < 0.05, *p < 0.1 (Germany vs. UK. 2021) (PAN-FIGHT, Germany, UK 2020–2022)H1.1H1.2H1.3H1.4H1.5H1.6H2.1H2.2H2.3H2.4H3
Genes (6): H1-1 H1-2 H1-3 H1-4 H1-5 H1-6
